Paper: PMC13506766
Gene lists read by software from the paper's tables and supplementary files (Rummagene). Names were converted to human gene symbols, whatever the organism studied; row order is not kept.

Column: Table1.docx-0-Case
Genes (8): C4A, C3, C12orf57, C6, C7, C5, C2, C9
